Paper: PMC13655402
Gene lists read by software from the paper's tables and supplementary files (Rummagene). Names were converted to human gene symbols, whatever the organism studied; row order is not kept.

Column: aair-18-761-s002.xls-aair-18-761-s002-Unnamed_1
Genes (22): BDKRB1, C2, CD68, CD80, CTSG, CXCL1, CXCL3, CXCL8, EDNRB, FER, FGF10, LTF, MMP3, PF4V1, REN, S100A7, S100A8, S100A9, SCGB1A1, SMAD6, TLR6, WNT5A

Column: aair-18-761-s002.xls-aair-18-761-s002-Unnamed_2
Genes (18): CDH12, CDH20, ELOVL3, FABP7, FLG2, GAL, HMGCS2, KRT34, LCE3A, LCE3D, LCE5A, NR2F2, ORMDL3, PNPLA3, S100A2, SPRR2A, SPRR3, SPTLC3
